Paper: PMC10758717
Source: Rummagene, which extracts columns of genes from supplementary tables. Genes are given as human symbols even where the study used another organism, and not in the table's order.

Column: BLOODA_ADV-2023-009844-mmc4.xlsx-Supplemental_Table_7-Unnamed_1
Caption: Supplemental Tables 3
Genes (15): ABCG2 ATP6AP1 ATP6V0A1 ATP6V0A2 ATP6V0B ATP6V0C ATP6V0E2 ATP6V1E1 ATP6V1H CP FLVCR1 FTL HMOX1 STEAP3 TFRC
